Paper: PMC4027661
Source: Rummagene, which extracts columns of genes from supplementary tables. Genes are given as human symbols even where the study used another organism, and not in the table's order.

Column: jmd-5-2-33-1.nxml--Locus
Caption: to be associated with PD, we will focus on genes with a Mendelian inheritance (**Table 1**)  PARK genesWell-validated genesPARK1/4PARK2PARK6PARK7PARK8PARK9PARK14Putative genesPARK3PARK5PARK10PARK11PARK13PARK15
Genes (10): ATP13A2, FBXO7, GIGYF2, HTRA2, LRRK2, PARK7, PINK1, PLA2G6, PRKN, UCHL1
